Gene lists read by software from the paper's tables and supplementary files (Rummagene). Names were converted to human gene symbols, whatever the organism studied; row order is not kept.

Genes (1679): TMED3, C12orf75, PPFIBP2, LAMTOR4, NT5C3B, PARP8, DCAF5, SEPTIN5, RGS19, RAD17, MFSD1, CCT8, DDX39A, GABPB1, METAP2, SLC37A3, EIF5, CPVL, L3MBTL2, ZFR, NECAB2, GRB10, LYPLA1, PGAP3, DHX35, INTS3, ZNF138, CPEB4, DIAPH3, CDC42EP4, CDKL3, SYNJ1, TMEM177, UBQLN1, DBNDD2, IKBIP, RMC1, A1BG, TMEM223, MRM2, IMPDH1, TLE5, NUSAP1, RPL22L1, MYBBP1A, MRPS22, DCUN1D5, PIGV, STK33, RAB5B, EHMT1, WDR25, HSPA8, PPP6R2, NGLY1, SLC38A10, KHDC1, SPINT1, NCAPH2, G2E3, FAF1, GOT2, TTC39A, ZFAND2B, ZNF10, TMC8, RXRB, AIFM2, RALGPS1, YBX1, FXN, GYG2, MUTYH, SPOP, ZNF229, EDEM2, DDX11, JAK2, SH3GL1, KRIT1, TRIM32, GUK1, ABHD4, MAPK1IP1L, YAP1, NAP1L1, KMT2C, CARS2, KRT8, THOP1, POT1, WARS1, SFXN4, CLN3, ABCF3, SOD2, AGAP3, IFI27, ERCC6L, DMXL1, MECR, TBCCD1, HAUS5, SMARCA4, OFD1, TEX9, PLAC8L1, SRA1, NRSN2, SLC43A1, SNRNP25, PTTG1, PLPP5, LDAF1, KDM6A, NDUFB1, EME1, DDX50, PPIP5K1, PPCS, ARF1, GRAMD2B, FAH, MAPKAP1, BLM, SMURF2, ENO1, RPL37A, DRAM2, TSC1, CNN3, B4GALT7, SNAPC5, ZNF28, PCGF6, NPTN, GPI, ZNF544, ICA1, CAPNS1, HADHB, MAGEA2, CD63, MDH1, RAB5A, NGDN, NAP1L4, KANSL1, BLTP2, CDK11A, MYH10, SIRT6, CDCA7L, FXYD5, HSD17B6, ASAP3, B4GALT3, N4BP2L2, ZNF346, SRCAP, PAQR6, POLR3C, RPL6, EIF3C, MYB, QTRT2, MAPK8IP3, YY1AP1, ELP5, AMZ2, ARHGAP28, BRF1, PTPRU, DDX47, NMRAL1, CHD4, HYI, LOXL3, PDCD10, GSK3A, TMEM222, IL17RE, CEP63, DHRS2, ACAD10, ZNF302, OGDH, CDK7, ARPC1B, FCF1, MRPS28, MRE11, ZNF772, RFC3, ACP2, C18orf32, SLC25A39, USP19, PPP1R21, MIB2, ZCCHC4, PRR7, CISD1, CD99, DLST, PLEKHM2, APP, SDHA, CCDC66, IRAK4, XXYLT1, PDE9A, SNW1, ATAD3B, MTHFD1L, RPS2, GCNT2, TEX2, NDUFB9, CYB5A, ATG4D, MOSPD2, FAM135A, GSTZ1, CHSY1, TMTC2, FANCI, CABIN1, TSPAN3, KANK1, GPSM2, ERMARD, TCEANC2, WFS1, HYOU1, ANXA2, ARRDC4, FAM193B, EIF4E, DBNL, VEGFA, KMT2E, ELOC, PARD6G, SMC6, TIMCC, RNF38, EMC10, SEMA4F, DECR1, DHRS4, TCEAL1, ERCC5, MZF1, ATP5F1E, CEP78, CHPF2, TIRAP, IVD, STRAP, FLAD1, PFN2, TBC1D17, AAMP, FASTKD2, FRMD6, KDM1B, LPIN2, FAM228B, PATJ, MYO1C, MRPL53, MYO1B, IST1, DENND1C, ST7L, RAI2, KDM5B, CNKSR1, HNRNPC, ZNF287, TMF1, TAX1BP1, DCK, TOP3A, GAA, DRC9, CMSS1, RNF34, ANAPC7, CS, POLDIP3, SLC47A2, AACS, GUCY1B1, EIF1AD, ATP5MC1, EYA3, ADI1, PTRH1, PRP4K, TXNIP, CIRBP, MAP4K4, MRPS27, TAF1C, MPP2, ADPGK, BCL9L, POM121, MRPL52, SDHD, PITX2, HNRNPU, KDM3A, TMEM218, SNRPC, COX7A2, LUC7L3, PRMT5, KLC4, SAP130, ZNF528, APBB1, RPL19, ZNF608, UBA2, MYO19, UBXN1, DSN1, TBC1D7, ANKRD13B, RPL7L1, MGST1, HAUS7, TCEAL9, PARL, MMS19, SPIN3, SMIM8, RBM23, RNF6, EGF, THOC1, TCF7L2, MCM2, DLGAP4, RNPEP, SRP14, PRUNE1, TCEA2, PPP3CB, ZMYM1, PUDP, ARFGEF1, ROGDI, PRAF2, SLC16A5, SGCE, APBB3, MTRF1, BRD4, SMG6, PTGS1, DHODH, PRDM13, RPS27A, TUBG2, WDR76, SF1, PSMC1, ZC3HAV1L, HM13, ZSCAN32, PACS1, SELENOF, SAAL1, CCDC106, GCAT, CTBP1, RBM3, PDPR, CHST15, PRRC2C, RANBP1, CCNC, NPLOC4, SSR2, RPS27L, CPM, TOR1A, STK11, TASP1, PPM1F, SLC27A3, DAGLB, SLC67A1, PCNT, CAAP1, MDK, TMEM209, NAPA, PPP1R18, PHF23, ERBB2, NAT1, BCAP29, CUL4A, ARMC7, GALNT11, SC5D, HDAC1, DDX3X, MAP4, ZNF91, EIF2A, HELQ, FAIM, NIPA1, FAS, STAT2, OSGEP, CERS5, SNX21, TMEM126B, CPZ, CFLAR, FGFR1, EXO5, CLCN2, DAXX, ATP6AP2, MRPL13, ANKZF1, NAGK, RNH1, NCOR1, C8orf58, PIAS3, HAUS8, SFXN2, PBX3, SLC25A13, GFM2, MPP3, TIMM13, VDAC3, SRSF12, SLC52A2, BSCL2, MATCAP2, PPP1CA, BAX, ZNF552, SLC25A29, EXOSC2, SLC41A3, PPHLN1, RNF220, LRFN3, SNRPD2, BANF1, MANEAL, ARHGEF2, CHTF8, ZNF274, MRPL48, DNMT1, ALDOA, NR2C2AP, SLC11A2, GMPPA, MAP4K3, CFL2, AKAP8, GSS, SLC35D2, GSDME, ZNF155, RFX5, HEXB, ZNF880, MGAT1, NSMAF, CAMTA1, CABYR, CSTA, EXOSC8, RSL1D1, TNS2, TAF12, PRIMPOL, ACAA1, RACK1, CHD8, ADM2, MT-ATP6, COQ9, SLC26A6, GRTP1, TM7SF3, PCDHGC3, TMEM52, TGFB1I1, TRPT1, PSMD4, ATP13A2, NFKB2, ZNF182, RFWD3, METTL16, SETD2, UGT3A2, NT5C3A, RNF111, SIX1, EIF4B, ARHGAP8, TOX4, HNRNPK, NBPF14, CRIP2, THYN1, FOXJ3, PAF1, COQ2, ING5, SHMT1, RNF40, BRAT1, ZDHHC13, RPS6KA1, TOP1MT, TUBA1C, KIFC3, MED17, NUDT22, ARFGAP1, ABHD3, HERPUD1, ITGB3BP, LRTOMT, CIBAR1, BCAS4, TCERG1, GGT6, COX11, PHACTR4, C6orf136, ATP7B, MAPRE2, RPL18, CERS4, MAN2A2, IFT81, H2AC16, PIGX, ARAP1, PHB1, ZNF619, CLPP, RAB11FIP1, ELF2, RPL17-C18orf32, MRTFA, MFSD2A, CYRIB, CNOT12, NPRL2, GBX2, PPFIA2, RPS15, PDGFC, UBE2D4, ABRAXAS1, CLK3, POU2F1, VPS26A, GPANK1, CFAP97, MSANTD2, PLEKHG4, CCNY, UBAP2L, NIF3L1, G3BP1, SKP2, ANO9, IL11RA, XRCC3, PIGO, NUDT5, TTC12, MRPL51, UBL7, ABHD18, ST3GAL6, CENPT, TMEM25, POLR1D, GIN1, SEH1L, ANO1, ZNF17, PSMC3IP, DPH1, TUBE1, DNASE1L1, ZFPL1, TMEM106B, RFC4, PUF60, TRIM2, POLR2I, STK16, FZR1, ANO10, WDR1, DDX23, WDSUB1, GLDC, TTC7A, CCDC112, TPM3, CDK5RAP1, TC2N, CHURC1-FNTB, APTX, ACTN1, PHAF1, HRAS, NAA60, UTP11, DPAGT1, SEPTIN8, MXRA7, ATF3, UPRT, NQO1, STAMBP, NCAPG, ANKS1A, TSLIG3A, CYTH1, TBC1D23, ZNF587B, ARFRP1, FAM219A, IFT56, MFF, MAP4K1, HECTD1, WAPL, ABCA3, TGOLN2, MRPL49, CSF2RA, FOSB, TBPL1, ZER1, STXBP2, BCOR, HCFC1, ING4, TMEM164, FBXO7, ZNF517, DHX15, TCF20, PEX7, ARMH4, PPRC1, SEC14L1, SLC35A2, PSMA1, RNF20, CTDNEP1, UROD, RPP30, DNAJC21, DYNC1LI1, AKR1A1, RPL9, CUL7, COL2A1, ELP4, USP39, SLC12A2, TBC1D9B, ICAM3, PAM16, TECR, TPRA1, NR1H3, P3H1, DNAAF8, SRP54, ATP6V1D, NSUN4, AMIGO2, TOP3B, RAD21, CNPY2, CAP1, KANK2, ARHGEF26, CUTA, ERLIN1, SPAST, CACYBP, ZNF461, STRN3, LRIG3, MON1A, LTBP4, SLC7A6OS, SURF1, ERF, SUCLA2, SDCCAG8, LCOR, MINDY2, ACTR1A, PNPLA6, CXXC5, SH3GLB2, FUZ, SERPINA5, FXYD3, AMN, C9orf72, NDUFC2, ARFIP1, RWDD3, ZCCHC10, NOP56, EWSR1, TUBB3, UBE2A, PHF21A, SIN3A, LMBR1, STAU2, MAPK3, SRRM1, TMEM182, POLR3E, NDUFB5, FAM156A, CROT, GPD2, PFKFB3, PISD, LIPT1, ZNF362, CLCN3, RPL29, TFG, ZNF226, NR4A2, GRINA, SIRAL1, ZNF551, ELOF1, MCM3, PSMA3, WDR54, GOLGA3, NLE1, WASHC3, ABCA7, MFGE8, NME4, PCYT1A, USP48, UQCC1, STXBP6, MIMS1, NMD3, ANKHD1, SWAP70, MVB12A, KPNB1, ZNF2, ANP32E, UBR5, LPGAT1, ATPSCKMT, DPM3, CCAR2, HARS1, LTBP1, TSEN15, PSMA4, PSME2, LDAH, PTP4A2, REXO5, DNPEP, ZNF559, NOD1, BSDC1, ZNF285, MITD1, ZFAND1, MLPH, COXFA4L2, TTLL3, XRCC1, DDB2, GLUL, NAA30, MEMO1, FUOM, PCDHB2, FBLIM1, ALG13, CRIM1, C12orf43, COPRS, GLS2, VPS29, SHTN1, TMSB4X, ULK3, NPIPB5, EMID1, CHTF18, FGGY, GPX1, ATF5, PDIA6, MCM10, SPATA33, TMEM150A, RPL8, RPL17, HBS1L, DHFR, SORBS3, PRR13, NBPF1, MTF2, GPR173, DIAPH1, CLSTN1, SUFU, BRD2, PIH1D2, ADPRM, PAFAH1B1, FECH, TM7SF2, CAPRIN2, TNPO1, APAF1, MTX1, C18orf21, COQ10A, CCZ1B, ACTG1, R3HDM2, PLEKHG5, RPL39, DLG4, PRKCSH, CHIC2, RAPGEF1, MYL6B, MCMBP, ZACN, MYADM, HNRNPAB, SREK1, RBM39, ARHGEF3, ZNF24, NXT2, RCBTB2, SDF2, ZNF580, SLC25A26, CERS2, SEMA4G, IRF5, MTFR1L, UROS, ZCCHC17, USP8, MCCC1, TSPAN31, GTF2I, PRRC2B, MARK3, MROH1, EFCAB14, FBXL17, UTP4, GSTM3, ZNF181, CTNNB1, FTH1, ADGRG1, DGKD, CARD8, RNFT1, OAZ1, SYVN1, METTL25B, DDX39B, SDHAF2, AADAT, EMG1, FAU, MAD1L1, COQ6, DYNLT2B, BRD3OS, ERP27, ISOC1, SLC35A4, TARBP1, RABEP2, SHMT2, SDHC, DCAF11, HSD17B12, PRPSAP1, NOP16, NASP, TRAF4, COQ8B, CNOT2, OSGIN2, ABCB6, ETFA, CCNH, CUX1, HPS4, MRM1, ASPNAT, RNASEK, SDR42E1, NDUFB3, EMC3, COMMD6, EIF2AK1, ZNF320, PSMB4, LITAF, SLC6A6, IKBKG, POLG, MYH14, DMAP1, CKMT1A, PSMA6, ZBTB35, PPP1R7, TXLNA, MOCS1, ZFAND5, TROAP, MYG1, ZSCAN2, ABHD17A, CUL5, ASAH2B, NUDT16L1, MFSD6, HAUS2, ECT2, CKAP5, MTRES1, ZNF638, ELP2, ZNF100, RBM25, APOBEC3B, STK32C, SHROOM3, MDP1, CCNL1, PAIP2, NCALD, AURKA, ARF4, EVI5, GTPBP3, NARF, HIGD1A, ZNF790, HCLS1, CFL1, GPS1, TMUB2, CHID1, TMEM44, CDH3, PHACTR2, KNL1, BCL2L1, SLC45A4, TRIB3, AKIP1, FXR1, PDPK1, NOSIP, DYNC2LI1, HDGFL2, ZNF3, FBXO31, CYB5R2, NUCLEOLIN, UBE2D1, MPPE1, ST3GAL4, STARD10, RBFA, PRMT7, TCEANC, ZNF410, PRORP, ARID4B, ZNF669, RPS10, FARSA, ESYT2, RPS6KA5, VIRMA, STRADA, BAIAP3, SULT2B1, HSPE1, PSMB10, TINF2, HNRNPM, BABAM1, NELFA, TACC3, CLCN7, TSPAN5, TRIM8, SUGT1, NR2C2, ARHGEF10, MIF4GD, SPHK1, BCL2L11, TMEM167A, PLEKHJ1, TBCK, EP400, TP53I11, MGST3, PPP5C, THADA, LARS2, POMGNT1, PAPOLA, TP53BP1, MED7, CREB3L2, MXD4, RPS3, ANXA1, B2M, MAP3K8, KDM5C, SETDB1, ZNF780B, SLC12A9, RAVER2, GIGYF2, ZW10, MOGS, MORN3, NAA20, KIF9, UBALD1, LSM12, C11orf24, SEC24C, FCER1G, SETD9, TM9SF4, ADAM9, LMNB1, PTPRK, P4HB, TTC3, CALU, CHD1, ZNF583, DMAC2, ITM2C, TGFBI, EXD2, ECI2, METTL3, ATG4C, AMN1, SUPT20H, SLC29A4, LSM7, ZMYND11, PLTP, KPNA1, MICU1, ZNG1E, MAP1LC3B, VWA5A, NCBP2, C19orf25, SEC11A, BDH2, BLOC1S2, CYP2D6, ARL8B, IRF3, USB1, TMEM91, SCRN3, UBE2D3, ACVR1B, BMP4, ANO7, C18orf54, MSH2, SLC46A1, UBA52, ERCC2, ATP5MG, IL23A, POLM, MAEA, PKD1, SFI1, ZNF286A, AFMID, GSKIP, COPS3, SAP30BP, CARS1, TDG, SULT1C2, RNF135, PAK4, TRAPPC9, SPSB3, DDAH2, LMO7, CEP170, INTS7, DRG2, ZNF684, PSEN2, UBE2T, ZNF711, YIPF3, CCT5, METTL6, SEC13, CYBC1, NUBP2, NUP42, BOC, ST7, DTNB, ENO3, POLR3G, TTC31, HIPK3, RNASEH2B, STN1, CRY2, ANKAR, RPS5, ABCC10, CNOT8, GTF3C2, PAM, DNAJA3, KLC1, ANKDD1A, MOSPD3, ATG5, HMGCR, TTK, HAUS3, PALB2, KLF8, MTNAP1, RBM42, RUVBL1, CD164, ZNF418, HNRNPD, SPG7, TMEM125, RAD51AP1, TFEB, SCOC, PLEC, SNRPD1, ARL6IP4, TMEM120A, FAN1, SNX2, KCTD9, RFFL, GLRX3, HADHA, RAB5IF, ZNF649, PRMT1, WASF1, TLK2, CD46, CTCF, TRAPPC14, UBAP2, BRD8, FIS1, TRMT61A, PCDH7, ZNF133, TATDN1, MCRIP1, BCKDHA, PIK3C3, NELL2, ZNF385A, CDC25C, RBM26, TBC1D16, AOPEP, DHPS, SPATS2, RHBDF1, NDRG3, GIPC1, POLQ, TNFAIP3, MTRR, SNCG, MARK2, ZC3H7A, APEX1, MACF1, ZCCHC7, TMED7-TICAM2, CAPZB, BRD1, ACYP1, TPM1, PARP16, PRPF18, GART, SDCBP2, HSCB, PTK6, PACRGL, FDFT1, FOXP4, RECQL4, VPS51, OSBPL9, TPCN1, POLD1, PEX11A, SIRT5, MED29, PSMD12, GNPTG, OPA1, ZNF573, WDR45, CCDC25, GOLGA8B, HSF1, TMEM70, RIOK1, KLHDC8B, DCP2, LUC7L2, DKC1, CRNKL1, RADX, THAP5, UHRF2, EIF6, TP53TG3F, VDAC2, POLR2J3, AP3M2, TAF10, C2orf76, CHCHD7, PCM1, TNFAIP2, MLLT10, PTGES, PARN, HMBS, HAUS1, PIGT, EIF3L, RIC8A, NOL11, ATG16L1, ZNF317, MAP2K5, NCAPH, RPS8, FRA10AC1, SMTN, SLC25A36, XRCC5, PRDM11, VPS53, NCAPD2, MBTPS1, POLR2A, HSD17B4, NOP53, ESRP2, SLC4A7, INTS4, RPS3A, FADS1, RPL11, PLD6, JMJD4, FKBP8, ZDHHC3, TFPI, MCRIP2, PDLIM5, RMND5B, CD55, TUG1, MTFR1, STAG1, CLTA, RETREG2, ADIPOR2, LY6E, PCCB, ZNF682, VAMP8, CCAR1, RTL5, ATRX, FNDC3A, SNRPA1, CD68, NPC2, MAGOHB, CDK10, ZNF615, ATP6V0C, NGEF, TMEM134, PHGDH, DNAAF4, FGFRL1, CCND3, GRPEL2, DHRS1, GLMN, MEIS1, DEK, CYBA, ZBTB4, THOC5, SDK2, AHDC1, KAT7, POLH, WTAP, PHC1, TMEM106C, MTRFR, NPM2, RUNX1, SPINT2, MED4, TPD52, UBXN11, ANKRD13A, CIAO3, DPH2, HSDL2, PRPF8, SPRED1, AK6, CHTOP, TOMM40, INHBE, PTBP2, RBBP6, PITRM1, MED21, SERPINB6, MTHFD2, KLF16, MROH6, TAF9, LRRFIP1, RAP1B, RNPS1, BSN, MTMR10, DENND6B, CCDC74A, ENTREP3, DHRS7B, TMEM53, RPL32, CEP20, PDCD4, THRA, GET3, MBOAT7, FKBP3, NFIC, LRRC59, AHCY, C3, FBXO38, RWDD2B, AP1M1, MUC1, TNFRSF10B, TIAL1, ZNF671, PIGU, NUDT17, STXBP1, POLL, SCARB1, ABCB8, VWA8, DCUN1D3, HDLBP, ITGB4, PARP1, GLRB, ERGIC3, GPN1, PHB2, ADCK1, SNTB1, TRIB2, ACSF3, ISCU, MKLN1, NDUFAB1, OGT, DDX19A, SLC36A4, RAB40C, SMYD3, MCTP2, PLD3, TFDP2, PPP1R26, NEDD8-MDP1, TUBA1A, ZKSCAN3, FAM110A, KIF1A, CIAPIN1, RABGEF1, LRRIQ3, H2AC6, OAZ3, PPP1R8, MYSM1, RPL34, LIPG, SRPK2, LRRCC1, SRP68, FRG2, PSPH, PHF1, CISD2, ZNF37A, STAT1, WRAP73, MATR3, RPL23, SUSD1, SNF8, HDAC11, HDAC7, OAZ2, ZNF16, ATRN, SUPV3L1, UBE2V1, ZHX3, EXTL2, PPT1, HSP90AB1, ANKRD26, EOGT, EDEM3, ZDHHC4, CHKB, ELOA, COPS8, ZNF438, CPNE1, CAPN10, CCT6A, INTS8, FAAP20, TENT2, DDIT3, MARK4, CD99L2, TICRR, TMEM128, CTSH, CCNQ, POLE2, D2HGDH, GPR143, HERC4, HDHD5, RAB34, EEF1D, OMA1, ZBED6, USP40, NUDT4, ZNF695, RPL26, SHISA5, HTATSF1, CLN8, ELMO2, FBRS, PPCDC, INTS1, COA6, NFS1, HMGN5, GPHRB, BIRC2, ARIH2, PSMC3, ZDHHC9, GDA, PIGG, SPIN1, SAE1, DEDD, RASSF7, ARID4A, PTBP3, ZC3H18, PRMT2, BLOC1S5, TP53BP2, HACL1, ZNF395, GAS2L1, RPL4, CLP1, CREM, ZSCAN25, CYP27B1, BTD, SUPT5H, ACAA2, SMIM29, UBE2K, MTMR1, TMEM175, MYO5A, MRPS2, RRM1, FCSK, ZNF143, ASAP2, ZNF569, NUP37, ATP5MF, NDUFS4, STAT5A, VRK3, SLC3A2, CAMTA2, MRPL43, RPL28, CYTH2, RHBDF2, ZNF562, FDXR, TMEM184B, CHMP3, EVL, CDK2, KTN1, PGAP2, GFUS, PODXL, BCAP31, LRRFIP2, PARPBP, NIPSNAP2, SPC24, ETFB, WBP2, LRRC23, CNIH1, HNRNPA1, RFK, USP35, EPS8, ANAPC11, NADK, AFF1, SLC37A4, NME3, SMN2, DAP3, CENPC, COL9A2, MT-ND6, SMIM14, PTBP1, TPD52L1, ATP5F1D, PCSK7, FAM219B, ASCC2, GTF3C3, SYNJ2BP-COX16, SHROOM1, HINFP, UBE2E2, ISG20L2, CD9, ADAM15, RIPOR1, HYLS1, EVA1B, PPIE, IFRD2, GPN3, LIG1, YWHAB, MYBL1, ZNF300, KNSTRN, STX16, FAM32A, TCAIM, SMARCB1, PPP1CB, TMEM14B, EIF4G1, FBXL15, GRB14, ALDH3B1, NARS1, HMOX2, BID, BBS9, CT45A9, TSPO, WWC2, PRPS1, ERVK3-1
Column: 41420_2024_1898_MOESM3_ESM.xlsx-Sheet1-symbol

Paper: PMC10923933
